Paper: PMC11556691
Gene lists read by software from the paper's tables and supplementary files (Rummagene). Names were converted to human gene symbols, whatever the organism studied; row order is not kept.

Column: pone.0312773.s001.xls-differentially_expressed_genes-Ratio_HepG2_215-2_HepG2A311-2_1165_differentially_expressed_genes; pone.0312773.s001.xls-differentially_expressed_genes-Unnamed_17
Genes (771): POGLUT2, IFITM1, SIX1, EBP, IFI6, IDH1, PYCR1, COL4A5, SLC13A4, SEC13, LMCD1, PDZK1, GPX3, GRB10, DLK1, HES1, ALAD, KDELR3, LOX, BTBD3, SCRN1, PROM1, CYB5A, GPR137B, ENO3, AKR1C1, APOH, TNNT1, CA12, EFNA1, DLC1, COQ7, ZNF512, TGFBI, DNAJC12, HPD, POLR1C, ENAH, PCOLCE, RAB17, TACC1, S100A4, ANPEP, SERPINA10, ACY1, MYG1, MAL2, HIF1AN, STT3A, DUSP1, FAM135A, CPN1, LMO2, MAT2B, BUB3, C18orf21, GALNT17, MKNK2, ALDH6A1, SMIM8, CTHRC1, CARS1, TNXB, ADHFE1, SLC30A3, CCT2, CLIC1, SLC39A7, RPS6KA3, SYTL2, PIGA, NEFM, C2, TUBA4A, SRSF1, NUP107, DNAH11, GLUD1, MOSPD1, C5, HTRA1, MCF2, PYCARD, SULF2, PLXND1, ASGR2, MOCS2, SLC12A4, C3, TGFBR3, GSDMB, PLK3, ACTC1, MAP2K2, SEC24A, SLC35D2, RAB21, ORM1, PAN2, SYNPO, CHGB, C4BPB, CLIP2, OPN3, SLC38A2, SCNN1A, ZMIZ1, FOXO1, CRABP2, JTB, ARL4A, SEC24D, ZP2, LSM8, TWNK, TAGLN, SCRT2, SLC16A3, SERPIND1, DDAH2, ENO2, TFAP2D, PDCD6, RUNX1, PDIA3, TKT, NQO1, TSPAN5, FAHD2A, PAH, IFNGR1, MRPS24, NOA1, AP3M1, CTSH, LYZ, SESTD1, OVOL2, BRD8, ADGRL1, PEMT, CCND1, GOLM1, PLP1, RAC2, HPR, AKR1B1, DCAF11, FGB, MAN1A1, TENT5A, PFKM, CCL16, MBD4, BAZ1B, MIA2, BCL11A, SUGP1, TTC7A, CRELD1, AFP, MYOM2, QPCT, CSTF1, ILRUN, FRA10AC1, TBPL1, DCLK1, B3GNT6, ORC3, KLHDC2, UGT1A6, NUP62, HLA-G, SARDH, IFNGR2, PLA2G2A, CYP4F12, CSRP2, DYRK3, MCEE, IL17RB, SPHK1, IGFBP3, HEBP1, IGSF1, KRT7, BCL7B, KHDRBS1, CPB2, FABP1, KAT6A, POLR1D, TIGAR, FGFR1, MATN3, EIF3A, KRAS, STK39, TXNRD1, PRKAB2, METAP2, JAG1, LIF, RGL1, ERLEC1, HIVEP2, PTP4A2, LITAF, EPS8L3, SLC2A9, UTP14A, MTPN, RPL7, NPHS1, SAT1, BBOF1, SLCO2B1, YIF1A, PKN2, ITPKA, HLA-E, VIL1, ZNF331, ORMDL2, SKAP2, ALB, AMBP, GNPDA1, CD83, SOX4, FARP1, PREB, UBQLN2, NOP56, SLC12A6, TUBGCP2, GATA6, CRYAA, GPC3, POLR3D, PAK1, ZNF146, SVIL, PCBP2, STK32C, MACROH2A1, TF, CD7, RARS1, SERPINF1, E2F5, DSTN, GDA, CLU, NIPSNAP2, ADGRL2, LRP5, ASAP2, CCN1, SMURF1, ST6GAL1, CNOT2, NT5C3A, KDM4A, MLXIPL, FDFT1, SLC31A1, RNF128, RRAS2, PCM1, CHIC2, TTC1, LAMC1, FADS2, HSPA5, SORT1, RXYLT1, HRC, RNF31, TM4SF5, ANG, SPP1, DDIT3, TWF1, VTN, ZBTB17, TIMP3, AATF, SEPTIN2, ITIH2, CTSD, SERPINA3, RAC1, KCNMB4, EIF4A2, NNMT, APOE, SLC7A7, GRB7, DEFB1, SLC37A3, FNDC3A, MKKS, OSBPL10, SMC4, LAMB2, RNPEPL1, LGALS2, MSI2, SOS1, ABLIM1, GPAM, PROCR, GTF3C2, CSTA, DDIT4, ABCB6, CYP27A1, COTL1, CENPF, CD99L2, NDUFAB1, ADH6, C4BPA, STARD7, TNNC1, LMO4, HYAL1, C2CD2, ZNF274, APOB, CPN2, COASY, MRPS6, RGL2, CCNL1, LIPC, APOA5, NR0B2, DNAJC1, TOP2B, CNNM3, FZD4, LAPTM4A, MPDU1, MDM2, FOXC1, USP13, ISM2, CYBA, GALK1, CDYL, RAD51C, ABHD6, DBNDD2, LOXL2, SNX17, KLK3, HSPA13, RBMS1, LCAT, WDHD1, NPM1, PHB1, FRK, LTB, UGP2, SURF2, MAOA, RAB11FIP2, SEZ6L2, UXS1, DNAJB11, FST, RBBP8, NFE2L2, ADD3, TLR9, TTR, ATP6V0D1, MGST2, ALCAM, DHX29, APOA1, TRIM4, M6PR, ADAMTS7, FABP6, NT5E, ITGB4, CEMIP, POLD2, PHLDA2, RO60, SEPTIN7, KIF20A, RNF130, DUSP18, AP4M1, SEMA3A, SGO2, FAM8A1, COX7A2, TNFRSF19, PRPS2, ZBTB22, PRXL2A, S100A6, FGL1, ASPM, CEP55, SAP30, IVNS1ABP, CDKN2C, SLC39A14, EXOSC9, STK17A, ERMP1, STN1, PHYH, STEAP1, HSPA6, FAM3B, E2F7, RBKS, OSTM1, LGALS3, CDR2, HOXA10, UCN, UNC93A, CIDEB, HNRNPAB, SNX5, PCSK6, HLF, DPP3, GLIPR1, SERPINF2, ATP2B1, AIF1L, CTBP2, MAP2K3, ASGR1, KRT23, GBP2, SERPINA1, MTREX, DHRS1, NCOR2, AGR2, NONO, H2BC14, RCN1, TBL1X, MRGBP, HDLBP, HLA-C, UBD, SELENOP, HGFAC, SAR1B, GRSF1, GFPT1, HYAL2, SLC30A9, AK3, KRTAP2-4, YEATS4, TM9SF2, SLC38A1, CFB, SPINK1, MPC1, PGC, PRIM1, F10, RABGGTB, GMDS, SOAT2, CIDEC, DDX50, DAPK3, TNFAIP6, GSR, DECR2, PCSK5, HPS3, MSMO1, PA2G4, NDRG4, HNMT, BAMBI, NACC2, FMO5, BAAT, KRTAP3-1, AAMP, RIN2, PUM2, QPRT, MYOM3, NUP42, CLCN3, CHI3L1, MOB3A, CYP2J2, SORL1, NDUFS1, APOM, PCYOX1, CRYL1, DEPP1, CAD, RIOK3, LMAN2L, TRAPPC4, GYS1, BLM, APEX1, PHLDA3, NFE2L3, RDH13, KRT19, ATG10, SPTBN1, CES3, CCM2, IL18, SLC2A1, RUFY1, XRN2, TFF2, HSPA12A, SHBG, SMARCD2, CRIP1, TNNI2, EML4, UGT2B7, STK4, COXFA4, AHSG, GSN, DDX11, GPX2, B2M, CD33, CES2, G6PC1, SAA4, MRPL58, ASAH1, P4HB, DUSP12, CDH2, KYAT1, WIF1, ACSM3, DNAAF9, ITIH1, PC, ACSL5, TRIM29, SLC1A2, PITPNC1, OGA, TNFAIP3, F7, ACAT2, F11, CABLES2, ZNF395, CHN1, IGFBP7, MYH7B, RNF6, AKR1B10, DSN1, SERPINE1, RNF41, TFPI, ARNT, MYO10, MED6, KAT8, RAI14, HAMP, PRKD1, PRSS23, SERPINI1, CPNE7, BCOR, ST3GAL5, ITGA2B, POP4, NFYC, TM4SF1, NAGLU, PECR, CTSC, MOB1B, PLXNA1, DCBLD2, RPN1, SLC13A3, PFKP, MST1, ORC2, BAG5, ENC1, SPARC, ENPP1, CDKN2A, CCND2, HOMER2, TIMP1, DOCK4, BCL2L13, RDH14, USP33, GABRA1, CHRD, CALR, FTH1, CLK1, GSTZ1, MED24, ITIH3, OSBPL3, VPS26A, CNOT11, ITGB3BP, DCLRE1C, C6orf89, CCNG1, SULT1A3, FBXO25, CXXC5, NR1H4, BUB1B, CUL7, PPM1G, PSMA2, DOK4, GPSM1, SCPEP1, NMB, MBIP, CP, USP1, ALDH1L1, COL5A2, SDC3, PANK2, BHMT2, AGT, CSTF3, EPHX2, APOF, FNTA, ERO1A, SLCO4A1, FGF13, NPPB, APOA4, ASB13, CA5A, EPO, ANKRD1, HELZ, MBNL2, ATP5MC1, SERINC2, KRT18, CCT6A, SDHAF3, HDAC5, OTOR, HEY1, DUSP3, HPN, SULT2A1, ATF2, LST1, WNT7A, EMP3, MYOF, S100A11, XPC, PROC, FTCD, RNF19A, DLG3, BTN3A2, EHHADH, CD3D, H1-2, STXBP1, ADAM15, VCAN, PDXP, MAFF, BEX1, IL1RN, BMP4, WDR13, HS2ST1, LRMDA, CDKN2D, TXNDC5, PF4V1, F2, COMMD3, PLAC8, TARS1, LIPA, SRGAP1, CAVIN2, KYNU, FAH, NDRG2, AP1M2, SEC23A, SERPINA7, WFS1, ARHGEF3, C8G, CYP1A1, NDEL1, AMOT, FBXW11, ORMDL3, ATP6V0E1, DYNLT1, TBX3, CNPY2, SERPINA6, CITED2, IPO9, RAPGEF6, FZD5, NUP37, CHPT1, KIZ, COL4A6, PPIB, BPIFB2, AGPS, KIF21A, CEBPB, RNF24, ZNF79, HRK, KNG1, NAP1L4, CFDP1, ARHGAP4, CDK4, TRIM28, CCL20, OAS3, PJA1, ANXA6, PHKB, SOD2, IFT25, TSPO, APOC3, LARGE1

Column: pone.0312773.s001.xls-differentially_expressed_genes-Unnamed_13
Genes (888): PLP1, TWF1, PPIB, DYNLT1, COTL1, PHB1, VOPP1, MAP2K2, GRB7, CHN1, AKR1B1, QPCT, NONO, CNOT11, APIP, SPTBN1, NUDT16L1, OXSM, WDHD1, TMED2, GPC3, MED24, XPC, C18orf21, ERO1A, ANPEP, F2, ENC1, FBXO25, NDRG2, MYOM3, SLC30A3, TNFRSF19, FAM89A, FADS2, CTSC, SVIL, HSP90B1, ATG10, UCN, ACTA1, CTBP2, CLU, PRKAB2, EFL1, CPED1, PITPNC1, MED10, HRK, GNPDA1, HPS3, ITPKA, F7, CAVIN2, TMEM45B, PDS5A, PHKB, SLC12A4, MRGBP, PLXND1, RNF24, SORT1, NR0B2, MYOF, BEX1, RGL1, SNX17, CDK19, ST3GAL5, PRPS2, ITGA2B, CALR, IGFBP3, KIAA0232, TNFAIP6, TMBIM4, BAZ1B, CDKN2C, SLC38A12, C2CD2, STN1, ATP5MC1, PROCR, RNF31, SEMA3A, FOXO1, CHIC2, CD99L2, WWC1, OSBPL3, SPP1, ACAT2, GLIPR1, KDELR3, PLAC8, SEC23A, PCMTD1, C2, LRP5, STK17A, NSMCE2, FGB, GSN, LIPA, A1CF, ACSL5, PRRC2C, IFI6, OPN3, HYAL1, OTOR, MBIP, ATF2, ABCB6, AMDHD1, TMX4, GALNT17, NSL1, FAH, BLM, SARDH, DCLK1, F10, FZD4, PLK3, SRSF1, COLGALT2, UFM1, NDRG4, ASAH1, COL2A1, USP13, ORMDL2, DEFB1, TRIM29, IVNS1ABP, RGCC, RALGAPB, TFF2, ASAP2, ADGRL1, HNMT, SYNPO, CLIP2, KNG1, NMRAL1, RAC1, TCAF1, SPG11, FRK, APOF, STARD7, LOX, ERMP1, CSRP2, EIF3A, TENT5A, SLC30A9, KIZ, AHSG, PIGA, MTTP, SDHAF3, CCDC59, ARHGAP4, ODAM, ENPP1, MLXIPL, SORL1, ZNF766, BLOC1S5, JTB, KRAS, SMUG1, MSMO1, PC, CPPED1, ACSM3, SMC4, MKNK2, SIX1, MYG1, POLD2, NHSL1, HRC, ENAH, POLR1C, MAIP1, SERPINF1, SNX5, LMO4, TIMP3, SMURF1, SMIM8, PDIA4, CEBPB, CPNE7, BBS1, AKR1B10, PYCR1, MGST2, MAOA, CXXC5, DOCK4, MPC1, ZNF331, SULT2A1, CTSD, TM9SF2, XRN2, ZCRB1, CSTF3, LEMD3, TNS4, TMED10, AFAP1, SURF2, DPCD, DLK1, LRWD1, OVOL2, BAIAP2L1, RNF19A, KIAA1671, DCAF11, KRT19, GSR, MYOM2, ARHGEF3, FTH1, VIL1, COQ7, C12orf76, AGPS, RIN2, SUGP1, CDK4, NUCKS1, SPSB1, DHRS1, RPS6KA3, LAPTM5, FNDC3B, TRIM28, ZNF146, TTR, GTF3C2, PHLDA3, HOMER2, COA3, SPDL1, LGALS2, SLC13A3, HDAC5, BTF3L4, CPN2, SERPINI1, GPX2, YEATS4, USE1, CYB5A, TGFBR3, SDC3, NOP56, SMARCD2, MRPL58, RNF41, KHDRBS1, SCNN1A, SULF2, OSTM1, ITIH3, GSDMB, ITGB3BP, HEBP1, DUSP12, VTN, NT5C1B, NAT14, MRPS24, ST6GAL1, DNAJB11, BMP4, CNIH3, IFNGR1, PRSS23, CHI3L1, DDIT4, ANKRD1, CHPT1, COMMD3, MBD4, AGR2, ATP2B1, PUM2, S100A4, TWNK, BBOF1, RARS1, ZBTB17, COL4A6, LEAP2, FGF13, DSTN, C6orf89, CCDC14, ORC2, MOCS2, ARL4A, CLINT1, ALDH6A1, FMO5, NPHS1, NEFM, CCL20, NUP42, SAR1B, SERPINA3, ZP2, ZNF274, MAT2B, HPN, ISM2, BCL11A, GCOM1, RNF130, DCLRE1C, SSUH2, NUP107, R3HDM2, EMC8, MPDU1, MATN3, RNF6, TMEM214, AHRR, AFP, POGLUT2, AIMP2, FDFT1, CD7, WDR13, KLHDC2, MCEE, SERPINA1, MTREX, NMB, EHHADH, SERPIND1, WFS1, GRB10, PLPP5, NPPB, BTBD3, TTC38, RBKS, PTGES3, MYO10, TUBGCP2, AKIRIN1, ORMDL3, HTRA1, LAPTM4A, TMEM106B, NT5E, MAST3, NNMT, FOXC1, SOAT2, TF, TXNRD1, DDX11, PCSK5, AP3M1, CENPF, STK32C, GLUD1, DCP1B, NME4, FZD5, MDM2, TBPL1, WIF1, SGO2, ADAM15, HIF1AN, POP4, C4BPB, DSN1, SEPTIN7, RAI14, TAGLN, DPY19L1, CIDEB, PRKD1, DUSP1, TIGAR, CCNG1, PAH, GOLM1, E2F7, TTC1, ASGR2, TM4SF1, PGC, AASDH, ABLIM1, CES2, LPCAT2, GPN1, SLC39A14, RO60, PCYOX1, TMEM62, BCOR, HPD, MICU2, ADHFE1, LYZ, RAB21, TSPAN1, SLC7A7, CFDP1, PLPPR1, FTCD, APOE, PYCARD, OTULINL, PKN2, E2F5, USP1, PEMT, FAT1, NAP1L1, SLC2A9, SLCO2B1, CARS1, PWWP3A, NAGLU, TXNDC11, C8G, SEZ6L2, EPHX2, LOXL2, RPN1, GREB1, RNPEPL1, SERPINA7, SERINC2, MOB3A, CDR2, HYAL2, PAN2, PPM1G, CYP2J2, BAG5, BRD8, CABLES2, SPHK1, APEX1, FAM135A, ITIH2, EFNA1, CD33, GDA, APOB, LIMA1, F11, BUB1B, APOA5, ZFAND2B, TBX3, TFAP2D, C5, ZYG11B, WDR53, CD3D, KCNMB4, GYS1, RPAP3, SPARC, PECR, DCBLD2, LIF, PREB, ERLEC1, AAMP, FAF2, BUB3, RUFY1, MAP2K3, PRXL2A, TRIM4, NACC2, JAG1, SEC61A1, TM4SF5, NR1H4, PRMT2IP, FABP1, ABHD14A-ACY1, MAL2, PCBP2, QPRT, GATA6, CYB561A3, GPR137B, CPN1, COX7A2, NARS2, GPAM, PPA2, EMP3, TUBA1B, PF4V1, SCRN1, ZNF395, NDUFAB1, KAT6A, WLS, EBP, KRT18, ZC3H14, DNAJC1, HSPA6, POLR1D, KIF20A, HGFAC, AKR1C1, ESYT2, FBXW11, VPS26A, HIVEP2, RMND5B, ALDH1L1, CTHRC1, UTP14A, MAFF, CAD, TMEM69, GRSF1, TNFAIP3, AGT, RUNX1, MARS1, LRMDA, ASGR1, CITED2, TMEM51, SLC2A1, PLA2G2A, HLF, TGFBI, CTSH, SEC13, PROC, PJA1, ADGRL2, PRELID2, GPSM1, MKKS, ATP6V0E1, DDIT3, PHLDA2, OGA, POLR3D, OSBPL10, PCOLCE, SEC11C, IL18, CCDC152, RCN1, AIF1L, PHYH, UGT1A6, TRMT6, CRELD1, SEC24D, C3, IGF2BP3, CCNJL, SOX4, SEC24A, TSPO, NFE2L3, ISYNA1, DUSP3, ALPK2, CHPF, CDYL, DLG3, HES1, MACROH2A1, ADI1, METAP2, TEFM, CHRD, COXFA4, CCNL1, SERPINA10, MITD1, TTC7A, SOS1, NFYC, EPO, PDIA5, SPINK1, B2M, ALAD, CSTA, FGFR1, USP33, BTN3A2, RDH13, FNDC3A, TSPAN5, C4BPA, NDEL1, SUZ12, SLC16A3, RAB17, AP1M2, BAAT, SLC38A2, TBC1D2B, BAMBI, TFPI, NDUFS1, LGALS3, GABRA1, FARP1, KAT8, S100A6, DUSP18, SMAGP, CRABP2, WNT7A, ALB, CFAP36, DCTN5, CPB2, SLC5A3, KRT7, IL4I1, MST1, PFKP, LITAF, DESI2, SLC38A1, ADD3, RAB11FIP2, ENO3, ZNF79, CCN1, MAP7D1, GARS1, PROM1, PCM1, TIMP1, SAP30, CYP1A1, KIF21A, FNTA, SLC35D2, ZMIZ1, YIF1A, ADAMTS7, ITFG1, CRYAA, TKFC, SERPINF2, MIER1, CCM2, OCIAD1, FAM3B, EML4, FABP6, FAHD2A, PLXNA1, GMDS, GBP2, YIPF4, SEPTIN2, PCSK6, EPS8L3, CCND2, PAK1, HS2ST1, PANK2, OAS3, UBFD1, CD83, STT3A, NQO1, LSM8, ASPHD1, AMOT, P4HB, GSTZ1, PTP4A2, NT5C3A, SYTL2, SLC37A3, CRYL1, LAMC1, LMAN2L, ARNT, DDX50, LIPC, SLC13A4, VCAN, COQ10B, SAA4, IDH1, ABHD6, TBL1X, ASPM, APOH, FST, CCT6A, DEPP1, TNNT1, TKT, ORC3, HEY1, ARLN, BOLA1, TNNC1, DHX29, LARGE1, SLC12A6, BCL7B, RNF128, SLC1A2, FGL1, TNNI2, DNAH11, B4GAT1, MYH7B, G6PC1, CYFIP2, IFNGR2, PDXDC1, LMCD1, CEP55, TBC1D9B, BHMT2, MTPN, LAMB2, HELZ, MOB1B, TMT1A, TRAPPC4, CUL7, SESTD1, NOA1, ALCAM, COASY, M6PR, KYNU, SHBG, NUP37, CLCN3, TBL1XR1, UGT2B7, H1-2, N4BP2L1, RAPGEF6, ACTR3B, SCPEP1, CDKN2A, NCOR2, GFPT1, DYRK3, UXS1, CYP27A1, RXYLT1, MAN1A1, HSPA12A, DOK4, SLCO4A1, ENO2, SEMA3G, ZNF852, DAPK3, KYAT1, GALK1, FANCI, AK4, VPS25, RAC2, UGP2, C17orf75, TNXB, UNC93A, SAT1, PRIM1, RAB42, IL1RN, CA12, COL4A5, S100A11, CDH2, CYBA, IFT25, KDM4A, STK26, CNNM3, CDCA7L, KRT23, RABGGTB, ILRUN, CHGB, TOP2B, SHD, SERPINE1, TARS1, PSMA2, NFE2L2, CSTF1, STK4, STK39, EXOSC9, MSI2, MED6, EIF4A2, CCND1, ITIH1, KLK3, IPO9, NUPR1, CDKN2D, BPIFB2, RRAS2, INAVA, RIOK3, SLC39A7, MOSPD1, AMBP, STXBP1, IFITM1, ITGB4, GLCE, MCF2, HAMP, ADH6, SLC31A1, ANXA6, MIA2, VWCE, ATP6V0D1, SKAP2, DLC1, IL17RB, BCL2L13, PFKM, RAD51C, CYP4F12, RBBP8, CCDC77, FAM8A1, CLK1, ASB13, ANGPTL8, HDLBP, SERPINA6, DNAJC12, GDPD3, FRA10AC1, IGSF1, DNAAF9, UBQLN2, HSPA13, NSRP1, CCT2, CEMIP, MBNL2, TMEM40, IGFBP7, PABIR2, SRGAP1, NIPSNAP2, CNOT2, CP, HNRNPAB, TACC1, UPRT, LMO2
